Paper: PMC9090655
Gene lists read by software from the paper's tables and supplementary files (Rummagene). Names were converted to human gene symbols, whatever the organism studied; row order is not kept.

Column: RA-008-C8RA06832A.nxml--Gene
Caption: in NDRD compared to DN. The detail information of these proteins was summarized in **Table 1**  Proteins with significantly altered relative abundance between DN and NDRDAK9IGHG4GNPTGCFIAFMGPX3ACTBIGLV3-19FCGBPTAGLN2MBL2IGHD
Genes (9): ACTB AFM AK9 CFI FCGBP GNPTG GPX3 MBL2 TAGLN2
